Paper: PMC12537779
Gene lists read by software from the paper's tables and supplementary files (Rummagene). Names were converted to human gene symbols, whatever the organism studied; row order is not kept.

Column: DataSheet1.pdf-0-Marker
Genes (11): KLRC1 B3GAT1 KLRF1 ITGAE NCAM1 KIR2DL1 PECAM1 KIR3DL1 IL3RA KIR2DS4 CD9

Column: DataSheet1.pdf-1-Marker
Genes (12): CD8A LY9 CD55 CD38 DPP4 NCAM1 CD160 KLRC2 KLRF1 IL3RA B3GAT1 LAIR1

Column: DataSheet1.pdf-2-Marker
Genes (7): IL3RA KLRF1 ITGA1 NCAM1 CD9 CD151 CCR5

Column: DataSheet1.pdf-3-Marker
Genes (7): CD160 DPP4 NCAM1 CD151 IL3RA LAMP1 CD9
